Paper: PMC7482801
Gene lists read by software from the paper's tables and supplementary files (Rummagene). Names were converted to human gene symbols, whatever the organism studied; row order is not kept.

Column: thnov10p10589s2.xlsx-HN4_VS_HOK-Gene_Symbol
Caption: Supplementary table  Click here for additional data file
Genes (1057): A4GALT, AATF, ABCA12, ABCB7, ABCC4, ABCC5, ABCG2, ABHD10, ABHD17B, ABLIM3, ACAA2, ACER3, ACO1, ACSF2, ACTA2, ACTR3C, ADAM12, ADAM19, ADAMTS12, ADAP1, ADD3, ADGRG1, ADGRL2, ADIRF, ADSL, AFAP1L2, AGAP4, AGAP9, AGMAT, AHCTF1, AHR, AIF1L, AIFM1, AK4, AKAP12, AKR1B1, AKR1B10, ALDH2, ALDH3A2, ALG3, ALMS1, AMOT, ANKIB1, ANKRD22, ANKRD36C, ANOS1, ANTXR1, ANXA4, ANXA6, ANXA8, AOPEP, AP1G2, AP1S2, AP3M2, APOBEC3B, APOBEC3G, ARHGAP29, ARHGAP31, ARHGAP42, ARHGDIB, ARHGEF9, ARMCX6, ARPC1A, ARPC1B, ARRB1, ARSI, ASPM, ATG12, ATP11A, ATP1B1, ATP2B4, ATP6V0E2, AURKB, B3GALNT1, B3GNT3, B4GALT4, B4GALT5, BACE2, BAG2, BCAS2, BCAT1, BCHE, BCL11A, BIN1, BIRC3, BKGD, BRCC3, BRI3, BSPRY, BST2, C16orf54, C17orf75, C1QTNF1, C1S, C1orf116, C2CD2, C3, CA2, CACNG4, CALB1, CALD1, CAPG, CAPS, CAPZA1, CARNMT1, CASP4, CASTOR2, CAVIN3, CBLB, CCDC126, CCDC25, CCDC50, CCDC6, CCDC85C, CCDC88C, CCDC92, CCL2, CCL20, CCM2, CCNB3, CCND2, CD177, CD82, CD99, CDC50A, CDCA2, CDCA8, CDCP1, CDH13, CDH2, CDH8, CDIN1, CDK1, CDK14, CDKN1A, CDKN2A, CDKN3, CENPE, CENPI, CENPL, CENPU, CENPV, CEP15, CEP78, CEPT1, CFB, CFH, CHKA, CHRNB1, CHST15, CHURC1-FNTB, CIART, CIB2, CIP2A, CISD1, CITED4, CKB, CKMT1A, CKS2, CLCA2, CLCN4, CLDN12, CLDN4, CLTRN, CLU, CMBL, CMTM7, CNKSR3, CNTN1, CNTRL, COBL, COG6, COL17A1, COMMD1, CORO1A, COX10, COX7B, COXFA4L3, CPPED1, CRACR2A, CRIP2, CRISPLD2, CSAG1, CSAG3, CSF2RA, CSGALNACT1, CSRP1, CST6, CSTA, CSTB, CSTF2, CSTF2T, CT45A2, CT45A5, CTH, CTNNAL1, CTSB, CTSC, CTSE, CTSZ, CTTNBP2NL, CUTC, CXCL1, CXCL5, CXCL8, CYB5R2, CYBA, CYBRD1, CYFIP2, CYP1A1, CYP24A1, CYP2R1, CYP2S1, CYP4X1, DAB2, DAB2IP, DAP, DAPK1, DARS1, DARS2, DCAF16, DCBLD1, DCLRE1B, DCTN5, DDIAS, DDX19B, DDX3Y, DDX52, DDX60L, DECR1, DENND2C, DGKH, DHRS3, DHX36, DIAPH2, DIXDC1, DKC1, DKK1, DLGAP5, DLK2, DLL1, DMXL2, DNAH14, DNMT3B, DOCK11, DOLK, DPYSL3, DRAM2, DSC3, DSG3, DTD2, DTX2, DTX3L, DUOX1, DUOXA1, DUSP10, DUSP11, DUSP16, DUSP4, DZIP1, ECHDC3, ECM1, EDEM1, EDIL3, EEF1A2, EEIG2, EFEMP1, EFNB1, EGR1, EHD3, EIF1AY, ELAPOR2, ELF1, ELMO1, ELP1, EMP1, EMP3, ENC1, ENG, ENO2, ENOX2, ENTPD7, EPAS1, EPHA2, EPHB2, EPHB4, EPHX4, ERAL1, ERAP2, ERCC6, ERCC6L, ERCC6L2, EREG, ERV3-1, ESCO2, ETV1, ETV5, EVI2B, EXO1, EXOSC2, EXOSC8, EYA2, FADS1, FAM114A1, FAM3C, FANCC, FARP1, FASN, FAT2, FAXC, FBLN1, FBN2, FBXO2, FBXO32, FBXW10, FBXW10B, FERMT1, FGD1, FGFBP1, FGFR2, FKBP10, FKBP15, FKBP5, FLG, FMR1, FRAS1, FRK, FRMD3, FRMD6, FST, FSTL1, FUCA1, FUCA2, FUT3, FXN, G2E3, G6PC3, GAB2, GABPB2, GABRA3, GABRE, GALNT14, GALNT5, GALNT6, GBP2, GBP6, GCLM, GCOM1, GDA, GDF15, GDPD3, GET4, GFPT2, GGACT, GINS4, GJA1, GJB5, GK3, GLCE, GLIPR1, GLMP, GLRX, GLUD1, GNA12, GNAI3, GNAO1, GNAQ, GNE, GOLIM4, GOLPH3L, GOPC, GOT2, GPCPD1, GPER1, GPN1, GPNMB, GPRC5B, GPSM2, GPX2, GRAMD4, GRB10, GREB1L, GSDMC, GSTT1, GTPBP8, GTSF1, GULP1, GXYLT2, H1-1, H2BC12, HACD2, HACD4, HAS2, HBEGF, HCAR2, HCAR3, HDAC9, HEG1, HERC5, HIPK2, HLA-A, HLA-B, HLA-F, HMGB3, HMGCS1, HMGN5, HMMR, HNRNPF, HOMER2, HOXA6, HOXC10, HPCAL1, HPGD, HPRT1, HPSE, HSD17B11, HSPA13, HSPA2, HSPB8, HSPG2, HTATSF1, ICA1, ICAM1, ID1, ID3, IDH2, IFI27, IFI6, IFIT1, IFIT2, IFITM1, IFT57, IGF2BP1, IGF2R, IL18, IL1A, IL1RAP, IL1RN, IL20RB, IL32, IL33, IL6, IL7R, INHBA, INPP5D, INTS1, IRAK2, IRAK3, IRF6, IRX4, ISCA1, ISYNA1, ITGA4, ITGA5, ITGB2, ITGB3BP, ITGB8, ITM2C, IVD, JAG2, JUN, KCNAB2, KCNN4, KCTD12, KDM4A, KIAA0040, KIF27, KIF4A, KIFAP3, KITLG, KLF13, KLF7, KLHL13, KLHL5, KLK10, KLK5, KLK8, KRT13, KRT14, KRT15, KRT17, KRT19, KRT5, KRT6A, KRT6B, KRT7, KRT80, KRT81, KRT86, KYNU, LAMP3, LANCL1, LAPTM5, LAS1L, LBH, LCN2, LCP1, LDOC1, LHFPL6, LIAT1, LIF, LIFR, LIG3, LIMK1, LIPH, LIX1L, LMBRD2, LMTK2, LPAR1, LPAR3, LPCAT1, LRIF1, LRP5, LRRC37A2, LRRC7, LRRC8C, LRRK1, LSG1, LSP1, LTBP2, LTBP3, LY6K, LYPD1, MACROH2A2, MAFK, MAGEA1, MAGEA10, MAGEA12, MAGEA2, MAGEA3, MAGEA4, MAGEA6, MALL, MAML2, MAN1A1, MAN2A2, MANBA, MANSC1, MAP2, MAP4K2, MAP7D2, MAP7D3, MAPK13, MAPK8, MAPRE2, MARK1, MATN2, MBOAT1, MCAM, MCC, MCTS1, MDM2, MED27, MEF2C, MEGF8, MET, METTL1, MFAP5, MFGE8, MGLL, MILR1, MIS12, MKNK1, MLF1, MLLT11, MMP1, MMP13, MMP15, MMP28, MOB3B, MOCOS, MOCS2, MORF4L2, MPHOSPH6, MPP1, MPP7, MPV17, MRI1, MROH6, MRPL2, MRPS2, MRPS31, MRRF, MSANTD3, MSC, MSN, MT1E, MT1X, MTARC1, MTMR6, MUC13, MX1, MX2, MXRA5, MYEOV, MYH10, MYL9, MYO19, MYO5C, N4BP2L2, NAA10, NAA35, NANS, NAV1, NAV2, NAV3, NCCRP1, NCF2, NCOA4, NDRG1, NDUFA8, NDUFAB1, NEFL, NEK7, NELFCD, NEU1, NFE2L3, NFKBIA, NFKBIZ, NHERF2, NIBAN1, NID2, NIPAL4, NMB, NMU, NOC3L, NOL10, NOL8, NPAS2, NR2C2AP, NREP, NRG1, NRIP1, NRN1, NRSN2, NT5E, NUDCD3, NUP160, NUP188, NUP210, NUP88, NVL, OAS3, OBI1, ODF2, OPHN1, OR51B5, OSMR, OSTF1, OTUB2, P2RX5, P2RY6, P3H2, PACSIN3, PADI2, PADI3, PAK1, PAK6, PAPPA, PAQR5, PARD6B, PARP6, PAX9, PBDC1, PBK, PCDH7, PCMTD1, PCMTD2, PDCD4, PDCL, PDGFC, PDLIM1, PER3, PFAS, PFKFB3, PFN2, PGM1, PHF19, PHGDH, PHLDA2, PHLDB2, PIGR, PIGW, PIK3R3, PIR, PITPNB, PKN1, PKN2, PKP1, PLAAT3, PLAC8, PLAT, PLD2, PLEKHA1, PLEKHA6, PLEKHA7, PLIN2, PLK1, PLK2, PLOD3, PLS3, PLTP, PLXDC2, PLXNA2, PM20D2, PMEPA1, PNLDC1, PODXL2, POGLUT1, POGLUT3, POLE3, POLE4, POLR2J3, POLR2L, POM121, POMZP3, PON2, POP5, POPDC1, POPDC3, POR, PORCN, POTEE, PPARA, PPP2R2B, PPP4R4, PPP6C, PRAME, PRDM9, PRKCD, PRMT3, PRPF38B, PRPF4, PRPS1, PRSS22, PRSS3, PRXL2A, PSAT1, PSCA, PSD3, PSMD5, PTAR1, PTCH1, PTGER2, PTGR1, PTGS1, PTGS2, PTHLH, PTPN13, PTPRB, PTPRE, PTPRK, PTPRS, PTTG1IP, PTX3, PUDP, PURB, PXDN, PXMP4, PXYLP1, PYGL, PYGO1, PYROXD1, QPCT, QTRT2, RAB14, RAB38, RAB3B, RABEPK, RABGGTB, RAD51D, RADX, RAI14, RALGAPA2, RAP2B, RAPGEF5, RAPGEFL1, RASA3, RBM15, RBM18, RBM28, RBMX, REL, RFLNB, RHOBTB3, RHOF, RIOX2, RMDN1, RMI1, RNASEK, RNF128, RNF130, RNF152, RNF20, RPL22L1, RPL39, RPS4Y1, RPS6KA2, RRM2B, RSRC1, RTL8C, RUMY4, RYBP, S100A2, S100A4, S100A7, S100A8, S100A9, SAA1, SAA2, SAMD9L, SAT1, SATB1, SATB2, SCAI, SCARA3, SCARB2, SCGB1A1, SCNN1A, SCPEP1, SCRN1, SEMA3C, SEMA3D, SEMA5A, SEPTIN14, SERPINA1, SERPINB13, SERPINB2, SERPINB3, SERPINB4, SERPINB5, SERPINB7, SERPINB8, SFN, SH3BGRL, SHC3, SHISA2, SIKE1, SIPA1L3, SLC16A1, SLC16A2, SLC16A3, SLC16A7, SLC1A1, SLC1A3, SLC1A4, SLC25A11, SLC25A13, SLC25A15, SLC25A24, SLC25A37, SLC25A4, SLC25A6, SLC27A4, SLC2A1, SLC2A12, SLC35D2, SLC35G1, SLC37A1, SLC37A2, SLC38A5, SLC39A8, SLC41A2, SLC43A3, SLC44A5, SLC45A3, SLC46A3, SLC48A1, SLC6A11, SLC6A15, SLC6A6, SLC71A2, SLC7A2, SLC7A8, SLC9A7, SLCO1B3, SLCO2A1, SLCO4A1, SLFN11, SLFN5, SLIT2, SLPI, SMARCA1, SMC2, SMC4, SMC6, SMPDL3B, SNAI2, SNCA, SNRPN, SNX8, SOD2, SPIN1, SPINT1, SPINT2, SPTBN2, SRGN, SRPX, SRPX2, SSBP2, ST3GAL1, ST3GAL4, STAC, STAG2, STAT5A, STC1, STC2, STK26, STOM, STX17, STXBP1, STXBP3, STYXL1, SULF1, SULF2, SURF2, SVIP, SYNGR2, SYTL3, TAF9B, TAX1BP3, TBC1D1, TBC1D2, TBCCD1, TBCE, TBCEL, TBCK, TC2N, TCEA3, TCF4, TCF7L2, TFAM, TFB1M, TFRC, TGFB2, TGFBR2, TGM2, THBD, THOC3, TIMM23, TIMP2, TIMP3, TIMP4, TIPARP, TK2, TLCD4, TLE1, TLE4, TLR2, TLR6, TM4SF1, TM4SF19, TM7SF3, TMED4, TMEM109, TMEM156, TMEM209, TMEM223, TMEM25, TMEM45A, TMEM45B, TMEM52B, TMPRSS2, TMPRSS4, TNC, TNFAIP2, TNFAIP3, TNFRSF10B, TNFRSF10D, TNFSF10, TNIK, TNIP1, TNS3, TOM1L2, TOX, TRIM16, TRIM31, TRIM59, TRIML2, TRMT2B, TRPC1, TRPS1, TRRAP, TSPAN1, TSPAN13, TSPAN5, TTC7B, TTF2, TTYH3, TUBB4B, TUT7, TXN, TXNDC17, UACA, UBASH3B, UBE2A, UBE2D1, UBXN2A, UFSP2, UNC13D, UNC5B, UPF3B, UPK3B, UPP1, UQCRFS1, URM1, USP10, USP15, USP2, UTP14A, UTP6, UTY, UXS1, VANGL1, VASN, VAT1, VBP1, VCAN, VDR, VEGFC, VKORC1L1, VNN1, VPS35L, VSIG1, VSNL1, VTN, VWA1, WARS2, WASHC2A, WASHC2C, WDR3, WDR77, WFDC2, WLS, WNT7B, XAF1, XCL2, XG, XYLT1, ZBED2, ZBTB33, ZC3H12A, ZC3H12C, ZC3H6, ZC3H8, ZC3HAV1L, ZDBF2, ZDHHC14, ZFHX4, ZNF114, ZNF280C, ZNF480, ZNF488, ZNF510, ZNF717, ZNF830, ZWINT
